Paper: PMC12595411 (part 3 of 5)
Source: Rummagene, which extracts columns of genes from supplementary tables. Genes are given as human symbols even where the study used another organism, and not in the table's order.

Column: pnas.2510060122.sd11.xlsx-Proliferating_Fibro_DEG-human_gene
Genes (1896): AHNAK, AIMP2, NACC2, ZYX, IFI44, BEND7, PYGL, KIF27, MEIS1, PFKP, KLF2, CIB1, CACYBP, IL32, FBXW8, SMAGP, BBS10, KCNC3, TEX30, SCN1B, POLR3G, ADAMTS7, XYLT1, SRPX2, HTRA3, CEP126, RHOJ, POFUT3, NXT1, TAX1BP3, PRKAB1, NFKBIE, HGH1, DOCK3, TLE4, BZW2, GINS4, ELMO1, ZNF460, TMEM120B, BCAS1, CTF1, BLTP3B, POMT1, RIN1, SCGB1D2, JPH4, ARHGEF26, PTGR1, KCNJ3, INHBB, TCP11L2, EGR1, PTPRU, SLITRK6, KDM5C, IGF2R, PRKG1, RAB4A, C3orf70, ATP1B1, KDELR3, AKAP12, ORC2, ZDHHC1, MTHFD1, UHRF1, CCDC86, EIF2S1, SOX5, RIPK3, BID, CSRP1, MIMS2, SDHAF1, SERPINE2, ICOSLG, GMPPB, PDGFRA, ACSS3, EFNB1, PPP2R2B, WNT2B, UQCRB, RYR2, MCM6, HIGD1A, MIEF2, ZNF484, SIDT2, GSTM2, LRRC37A2, ALAD, DNA2, LIG1, PTTG1IP, PLEKHA5, POLA2, MSH3, S1PR3, SYT13, KCNIP4, SPDL1, SAMD15, PPP3R1, SLIT3, GDNF, PTRH2, GABRA3, RTP4, DEFB1, TBC1D2B, ATP8B1, ARFRP1, NOVA1, DNASE2, USP51, RAMP1, FAXDC2, WDR18, ENOX2, A4GALT, PBX1, PSMC3IP, CXCL14, C2CD5, RMI2, ALG5, MFHAS1, FOXRED2, THAP7, PTGR2, TCIRG1, ARHGAP18, KLK1, PLAU, FAM53B, LDB2, PAGE4, TGFB1I1, GSTO1, PSME3, ELN, CBLL1, AP2B1, IFT80, SLC9A1, TMEM150A, TCF19, GPAA1, SYCE2, SLC27A3, MOB3B, TMEM97, ZNF407, TIGD7, ARL6IP6, ST3GAL1, TSPAN6, H3C7, TIPE1, OAS2, TRIM2, PERP, PLEC, BCAM, NT5DC2, RGS7, UQCR11, RNF144B, PLCE1, BMPER, LAMC3, APRT, MCRIP2, ANTXR2, HUNK, MCAT, DUSP28, NDUFAF2, EZH1, RAD18, SNRPN, SH3RF1, MBNL3, PDZRN3, CAVIN2, SHC3, KCTD12, ATP8A2, PAPPA, FHL2, C1QTNF7, PRKCZ, SLC24A3, UBE2M, FBXL19, ADGRL2, CPT1A, RERG, SMARCA1, TMEM222, MARCKSL1, NOP2, DPT, SH3GLB2, WFS1, ICA1, NOC2L, SCGB2A1, FMNL3, RHOU, DUS1L, RFC1, WSCD2, ADHFE1, FAM120B, AK2, CHSY3, ORC1, NFKBIA, UCK2, ORC6, LTF, ST8SIA2, NFKB2, OLFML2A, COL4A6, BRD8, ACAT2, OMD, FBXO32, EDIL3, MFAP2, EFNA2, BDKRB2, DDX27, CACNA1D, E2F1, ALDOA, ZNF490, CD83, LRP11, SAXO6, ATP1A2, ITGAV, RCE1, CHST10, MRPL43, PDCD4, MXRA7, FOXP1, EMP2, PPAT, HRK, NAV2, COL14A1, CBS, DCTPP1, MTFP1, DCAF6, TSPO, MYADM, KLHL32, CETN3, H2BC3, MINDY3, DAAM2, OGT, CRTAC1, FKBP1A, FTH1, TMEM132C, TMEM167A, UPK3BL1, CC2D2A, KDM1B, DHRS3, EPOP, COX16, TIGAR, MPV17L2, SAT2, TMEM86A, STEAP4, CYP7B1, CUTA, ITGA4, EMB, SYT11, EFEMP1, ARHGEF19, DCTN4, MSMO1, CDK4, CHAF1B, PTPRO, IGFBP4, KAT6B, ADAMTS5, IGFBP5, CDC42EP2, ESYT1, KIDINS220, KIAA1217, PRX, PCMTD2, HAUS6, NUCLEOLIN, WRAP73, SLC16A3, SLC16A4, ABI3BP, LRRC73, VPS13D, SPATC1L, RNASEH2A, IL1R1, WNT5B, CDH6, SOD2, RFTN1, SNX8, LRRC17, MLKL, CDC25A, KLF12, TLCD1, DLG2, NRP1, RGS7BP, NDRG1, UBB, GPSM2, IDH2, EVA1B, PSPH, GDPD5, HACE1, CENPH, TPM1, OLFM2, GLRB, SGCE, SC5D, ASNS, HIVEP2, LRRK2, LAMA4, NAP1L5, ANXA6, ECM2, MAK16, APOLD1, RORB, CPEB3, EMID1, ITGBL1, TRANK1, RPA2, KCNMA1, RIGI, TNFSF9, HDAC7, NPC2, USP39, PAPOLG, TMEM176A, CALCRL, MSANTD3, KLF3, KCTD14, B3GALT6, HSPA8, POLR2E, INCENP, METRN, ENTPD1, PFKL, NASP, CTSK, GAS2, SLC61A1, HMGN3, MICALL1, EHD2, IDH3A, PHC3, ZNF438, H4C16, WDR6, RBM43, AFF3, ORAI1, ZNF593, ARL4D, NEURL1B, EMC6, CAV1, MPDU1, IHO1, ARL4C, PIBF1, TIMM10, RAD54L, POLD2, PSMC2, PARG, CCNE2, IFT172, MTNAP1, PLCB1, FILIP1, CCDC117, PLEKHB2, RAMP3, MSH6, CRELD2, DOK6, SNRPG, HNRNPAB, WDR74, GRID1, AIM2, PSMB9, C12orf57, ALDH6A1, TOPBP1, CNDP2, RNF126, CINP, FHL1, RCOR3, ZNF841, TRIM62, VGLL3, EGLN1, ARHGAP24, STARD8, NCKAP5, PDGFA, RGS2, PLPP3, PLTP, NELFE, DHODH, ADAMTSL1, PLD1, CMTM7, EGFLAM, NIP7, POLE, YARS2, RWDD2B, GTPBP2, ZFC3H1, NPL, PNO1, OSBPL11, ABCA1, TMEM229B, P2RY1, SPECC1, BMAL1, HDAC9, PTPRZ1, BST2, BAIAP2L1, MRPL41, CALB2, SUSD4, NFIL3, RMDN2, LDLRAD4, DDIT4, XRN1, ARPC4, MMP23B, FRAS1, CNPY3, PKNOX2, SHMT2, STARD9, PKIB, TCEAL5, COPS3, ZNF486, KIF18A, EDARADD, SLC10A7, RGS4, H2AC4, SDHAF4, CAMK2N1, BNC2, TTC23, GLB1L2, DDX21, CCDC102B, GPC3, SHISA3, METAP2, ROBO2, ACTG1, NDP, PRELID3B, FANCB, SLC1A2, HEATR5B, JAGN1, FHOD3, ZSCAN26, TMEM215, USF1, EIF6, CREB3L2, CRADD, FAM107B, NOP10, SOS2, CHADL, FLRT2, TNC, ACTB, SFRP2, CPXM1, DIO2, SLPI, MIS12, PODXL2, NEDD4L, NDRG2, NCAPD3, ASIP, DXO, KIAA0586, TAB3, GSR, TSLIG3C, IGFBP2, IFIT1, PRMT1, POLR2I, HMGCR, B4GALNT1, YAF2, VPS13C, H3C3, BYSL, NPHP4, TNFSF10, CHCHD4, YDJC, FAM228B, TPPP, WFDC2, TPPP3, ENC1, DHPS, IGF1R, FLNA, TONSL, FBXO34, TNS1, STK17B, SACM1L, MMP2, CDA, ADAMTS1, SMYD2, PANK1, ZNF395, ZEB2, ACSL5, TRHDE, COL5A3, PPP1R15A, SEMA5A, GPR180, CABYR, NSG1, LCMT2, TRAK1, ARHGAP28, MMP16, MTCH1, THRA, KCNQ4, THEM6, ANO4, NME4, GAS6, FAM78B, HOXA3, CILP, NRTN, HEMK2, MAP3K1, SPON1, TOMM40, DPY19L2, CDK6, MFAP4, NDUFS8, COL1A1, CELF4, GDE1, FMNL2, TMED9, CDKL1, STAT1, CEP70, REV3L, WASF1, CSNK1G1, SHMT1, SORBS1, TSTD1, GARNL3, AK1, RASSF5, TIMELESS, GRM7, RASSF3, NBPF1, XRCC3, SYNE2, WDR86, CYP1B1, THSD7A, RPAP3, RPS6KA1, DAPK1, TRMT61A, SNAPC3, GADD45B, TMEM160, CXCL12, EXOSC3, COQ2, PALB2, H2BC18, CIAPIN1, PHF5A, SLC16A9, SESN1, CYCS, ZNF510, ATP1A1, PDPN, PITPNM1, ABHD6, GMPR, LAMC1, SLC25A5, NME6, RGS19, SUN2, PSAT1, ING2, H1-2, SORCS2, FRRS1L, C19orf44, RHBDD2, TBCEL, MDH2, GREB1, WEE1, DNAJC12, BBS5, FAM50A, PLEKHG1, TBX2, CTR9, HIP1R, SLC20A1, CAT, TCN2, GLIPR1, SAPCD1, CXCL2, ITIH5, TRMO, ATF3, FAM168A, SLC2A11, CASTOR2, SSBP1, TMEM147, TRAM1L1, PLK2, ERCC5, MEST, LONP2, HAT1, CNIH2, ALG3, GAB2, ADAMTS15, ADA, LSM8, MEAF6, GRK3, KCNQ5, PBX3, CNTN3, GPRC5C, LSP1, UNC119, SLC6A9, TRMT6, CACNA2D3, IER2, ZNF614, MED12L, PTX3, MRPL17, DES, BRD1, PTGER3, EPB41L2, CLEC1A, AMOT, DNM3, DGKE, HSD17B11, DDX56, TTC39A, DUSP8, SLC26A7, ZNF804A, POLR1E, MAP3K20, GMNN, H2AC16, ACP5, MRPL14, TRUB1, SPEF2, FAM124A, RNPC3, SLC12A2, ELL2, E2F8, ARHGEF11, CCND2, BCL9L, KDM5B, ARNT2, SPTLC3, TAF10, MRPS6, PGP, KCTD15, BAG2, TMEM35A, DNAJC13, KCNN3, FRMD4A, CES1, DTYMK, MAPK13, PCSK1N, PLAT, CA2, ARFGEF2, THBS1, RFTN2, NBL1, P2RY14, SNX7, TMEM26, ABLIM1, UQCRQ, AUNIP, STON1, RBP4, OLFML2B, AK3, ULK4, SLC35B1, CLU, ACTA2, THY1, CKAP5, SEPSECS, VCL, XRCC6, RAB11FIP3, FANCF, PER1, PDLIM5, MTHFD2, LAMB1, COL24A1, S100A6, EED, EPS8, PIP4K2A, ATP8A1, HSD17B14, VCPKMT, DSCC1, SYNE1, NUP85, ADGRG2, ZDHHC16, SNAI2, MRPL20, ORMDL1, JAZF1, SH3BGRL2, CBLN1, DRAM2, MRPL40, SRPRB, ADD3, EIF1AD, NDUFB2, MAFB, NANS, PLK3, HSPA1B, CPXM2, IL6ST, PLCL2, PSMC4, GPX4, CTU2, NAALAD2, FXYD4, ATP6V0A1, TP53INP1, NRG1, MANF, LGALS3BP, HAUS7, WDHD1, NME1, CKB, ZCCHC24, NPR3, ZBTB4, HDAC8, STAT5B, ZNF492, LDHA, CNTRL, PLA2G4C, TSPAN4, BICRAL, PPA1, PA2G4, FAM20A, RNF144A, IGF2BP2, LPCAT4, TGFBR3, PENK, AUH, MRPS26, CMYA5, NOLC1, SH3YL1, PIAS1, GPRC5B, DCC, PAFAH1B3, METTL1, MRPS18A, ZNF141, RTL5, IFT81, LARS2, RARB, PKM, SH3KBP1, PJA2, CREBRF, TYRO3, PTP4A3, ARL2, ERC2, CD44, CYGB, OGFOD3, LAMA2, CLMN, H2AC6, LMO7, PCSK5, FBXL13, XKR5, TXN2, SLC25A13, SCML2, PPIL1, IKZF5, CAMK1D, BGN, TOP1MT, FGF7, NR2F1, BAZ1A, IFRD2, SESN3, GCAT, RAD21, ADAM19, DGAT2, SDC1, IGF2, SNU13, ANK3, UAP1L1, KATNAL2, LRFN1, FKBP2, SWSAP1, SOX13, TMEM176B, LYAR, COL7A1, STOM, GNPNAT1, SIPA1L2, TRIQK, FXYD1, SMOC2, STXBP6, INIP, CNN2, SEC13, THAP1, CXCL10, EPB41, SYNPO2, MPHOSPH10, EXD2, ALCAM, TMED8, TRIB2, STAT3, EXOC8, STK33, CLTB, NDUFAF4, TSLIG2, COTL1, FBXL20, MYL9, PIEZO2, CD320, NFIA, TUBB2B, DAD1, PRICKLE1, MCOLN2, RXFP1, HYDIN, SYNGR2, SLC10A3, FCGRT, COX7C, POU2F1, CPZ, PRTG, TRIM73, MSRB3, MAD2L2, GREM2, ZNF749, ANKMY1, ERCC6L, ARRB2, MAMDC2, CELF2, LTBP1, NT5E, PCBP4, AFF1, TIMM8B, H2BC21, SMCO4, PLA2G4A, GANC, SEMA3B, CLEC2L, H2AC8, FNDC4, TUBG1, IRAG1, AXL, GATM, ZGRF1, C1QBP, PPFIA2, VIPR2, CHAF1A, ELOVL1, E2F3, TNXB, CD34, SEMA3C, MST1R, EPHA7, MAGI1, UNG, ZFPM1, FDPS, MGP, JUN, EEF2K, MAGOHB, RCC1, PI15, NBN, SLC25A33, SDF2L1, RETREG1, NTNG2, SERPINB8, MMP11, NAV3, CPE, TMEM151A, ALKBH6, UBR7, TSPAN18, NKD1, GSE1, EPS15, COL6A6, GHR, ITGA8, H2AC15, RASSF2, S100A13, RBM48, UBXN8, KLF7, DPYSL4, LMO4, ISG15, LRR1, P2RX7, SEC14L1, FANCM, TIMM13, HAPLN3, SLC6A6, SAMD5, GPR137, PYURF, FST, COL8A2, TFAP4, THG1L, NUDC, CEP44, SRPK1, ADGRB3, NHP2, ZFAND2A, TGFB2, SCUBE1, GAMT, ATP10D, RNF168, NEIL3, TAMM41, VSTM4, H4C8, NTN4, PDRG1, B4GALT6, CDKN1A, C1QTNF4, COQ7, TMEM132D, GPX7, COX6B2, ZFYVE9, LTV1, ALDH1L2, N4BP3, BOC, DACH1, MRAP2, PRAG1, GFER, CLIP4, ALKBH2, ISYNA1, ACTL6A, ARHGAP23, PPCS, RCOR2, SOD3, CYP39A1, INPP4B, MRPL12, PAQR4, CD109, LRRC8B, ANKS1A, TRPC6, PYCR1, FOXJ3, ARHGEF3, LGI2, SAC3D1, ID1, H3C1, PDE8B, DNMT1, CCDC122, PCGF6, GFPT2, PLCXD3, SRF, RRP12, APOE, SMIM1, HMG20B, MORC4, HBEGF, CDC25C, TCF23, LIMA1, DGKA, PELI2, GJC2, SRSF9, TXNL4A, PARM1, SIPA1L3, APEX1, CAMK2N2, PRP4K, IGFBP7, CORO2A, CPT1C, ZBTB16, KMT2E, BATF3, TUBGCP2, TSPAN12, MRGPRF, RPGRIP1L, MT-ATP8, TTC33, MASP1, TNFRSF21, TIPARP, CD74, ZEB1, XYLB, MAOB, BOD1L1, RSU1, NKAIN3, DHCR7, IVNS1ABP, LUM, MRPL54, IL17RB, PLEKHM1, CISD1, SLBP, CNST, EDA, MRPS34, SURF2, PRR5, DNAJB11, U2AF1, BATF, CCDC71L, RRS1, DNAAF2, PIK3R3, SH2B2, RHOD, MIS18A, MYO1E, MAP7D2, RFC4, RECQL4, GPR135, CCBE1, RASGRP2, EPHA3, POSTN, CRNKL1, SLCO3A1, FN1, CPSF4, CFAP263, OGN, PNPO, PTPN14, PALLD, CD302, BOLA1, AGPAT2, AFG2A, TMEM196, PPIF, QRSL1, TANC2, EXOSC7, TECR, MEDAG, ZMYND19, RPS26, ADAMTS12, ARHGDIG, BOP1, PAPLN, SAMD9, VIT, CAVIN1, RFC5, CCDC126, FXYD5, MID1IP1, KDM3A, PDE3A, ATP8B3, SPOP, IRF2BP2, ADCY5, LRRC4C, CECR2, PTRH1, COL26A1, SAMD9L, LIPG, DPEP1, CARNMT1, DCLRE1A, CERS4, HLA-B, DPY19L4, COL25A1, PHLDA1, RANBP1, EXTL3, LMNA, PLPPR3, RPP25, VPS39, AK4, ACKR4, KCND2, LRRN3, CCNE1, DDO, RECQL, ANKRD9, GABRB2, CYP51A1, DPF3, PDAP1, FCER1G, NTRK3, TMEM238, RFX7, CCSAP, AIF1L, POP5, GAB1, PID1, ADAM22, ZDHHC14, AKIRIN1, EXOSC5, PRKAR2B, KCNMB1, TCOF1, CASP3, SLC38A6, TSEN15, STK38L, DONSON, GADD45G, TLE1, ARHGAP31, METRNL, SLFN5, MT1G, LONRF1, BBS1, PDE1A, ETS2, FAT4, NFKBIB, STX7, MATN2, CSMD1, TALDO1, TMEM65, CHD2, CLPX, TCF7, ELF1, EMILIN3, HSPA14, LLGL1, ZNF805, DCTD, TIFA, SERPINF1, IMPA1, PEX10, NEURL2, INSR, CEP192, SDC2, TINF2, GPS1, SGK1, SPTBN1, PTGFR, CASP8, TIMM8A, PRR16, RGS17, LIPT2, GOLGA5, SERP2, RBP7, CFAP91, SLIT2, TRMT5, IL13RA2, DPYSL3, RAD51, BLM, INVS, EXPH5, TMEM42, TIMM10B, ZNF367, DPH6, PPFIBP2, HOXA9, NLGN1, RMND5A, PHLDB1, TPBG, PAXIP1, FEN1, TXNL1, CEP89, ZNF658, TSHZ2, ASPG, JUNB, RNF19A, MRPL49, TMEM41A, CFD, CTHRC1, SLC38A5, MGAT4A, CNN1, KRT19, CHEK1, NOP56, UMPS, KLF6, PDE5A, AKAP13, RPUSD3, DTL, PTPRK, PRADC1, TCF7L2, PDK4, DBR1, CREB5, PLA2G12A, STK39, FANCA, SENP7, IQGAP2, ST6GAL1, PDE4B, CLIC4, MCM10, TICRR, PLEKHO2, SPATA6, NSMCE4A, ZBP1, SERPINE1, CD2AP, POLR2L, PRR7, PAK3, RPUSD1, SCT, CAPN1, VMA12, VASH2, CISD2, PPP1R13L, HMOX1, HTRA2, RBM38, ZDHHC12, PREX1, LYPLA2, SYT1, IL15, FRMD6, CD24, KLF16, ST3GAL5, RASGRF1, PPM1E, HS6ST2, ICAM1, HOMER3, SMARCAD1, RDM1, OPTN, CCDC121, ZNF585B, EBP, ZNF681, WWC1, MAML2, NT5C, MLF1, METAP1D, MYBL1, NINJ1, KCNK1, F8A1, WDR1, ARHGAP20, TPM2, KIAA0753, MMS22L, RGMA, SH3GL2, BCL7A, XAF1, BTBD6, LIMD2, HDHD3, DNAJB1, SLC38A1, S1PR1, PSMB8, PRRX2, SYTL5, RAPGEF4, NAA50, SNRPD1, IGF1, GDF7, GPRIN3, MIF, NETO2, WTIP, SLC7A8, ARRDC4, UNC5C, LBH, SGF29, PRLR, SHANK2, FAM199X, LAMTOR1, BLVRA, S100A10, SYT9, SDCCAG8, PANX1, COPRS, SYT2, PIK3R1, AHDC1, SMOC1, GBP2, GPR137B, SPTAN1, GRAMD1B, SMARCA2, SLC39A1, ATG14, TENM3, SLF1, KLHL27, MRPL18, GALK1, RHOB, ANGPTL4, THBS3, ROR1, SNED1, PRIM2, CCDC144A, ANGPT2, SCARA5, CDT1, RBM20, NUBP1, ZBTB6, EVC, PPID, ACVRL1, ENKD1, RBP1, COL23A1, RNF44, GMDS, ID3, AVPI1, PEMT, PPP1R3B, PTBP2, SLC25A10, PXN, SH3GL3, HLA-C, S100A9, KANSL1L, PDXP, LEKR1, NDUFA12, FBLN5, FGFRL1, CRYBG3, STAU2, ERRFI1, ARSI, CXCL16, NUP43, MED13L, SLCO5A1, FAM13A, PTGES2, NUDT14, ZNF532, DPYD, PTMS, LRRC4, CD63, TPM4, IER3, PLAUR, ACADSB, LPIN3, SLC38A4, GM2A, PDE8A, CTSC, ZNF608, TBCC, CCDC141, BCAS3, E2F2, ASAP2, DESI1, ITM2A, CACNB3, SETD2, IGFBP3, KIF26B, RRP1B, RBPJ, GGCT, ASIC2, GRB14, TAOK1, RAB2B, ARHGEF28, SDK2, GAS1, H2BC5, FBXO38, SH3PXD2A, JCHAIN, WIF1, UTP18, SAMD1, TGFB3, NKD2, ADGRL3, MME, COMTD1, MRPL55, POLE2, DUSP1, RPL7, CALCOCO2, NOSTRIN, FOXS1, SRM, RCC2, RPP40, EVA1C, ZNF616, ZC3H8, USP24, FMN2, CAND2, MRPL15, RFC3, CDCA7, TMT1A, IRF7, SOBP, CCL4, MTBP, FOXL2, TMEM121, GRIA3, SMPDL3B, ELOVL4, CALCOCO1, H2AC21, STMN4, ABCA6, TOE1, RRP9, GLS, PHLDA3, PRRG1, CD248, AHR, RUNX2, PLIN3, POLI, CBX2, DKK3, PPP1R12A, EPDR1, ADPGK, KCTD8, DHRS13, AGPAT5, SMTN, PCGF5, FBN1, EMP1, ZNF280B, PUSL1, ATXN1, DOCK4, GINS3, CCDC170, PCF11, ARL6IP1, FNDC5, TDRD7, ZNF189, LRP3, PRIM1, ATP6V0E2, MTMR12, CYC1, RTN4, IGSF10, MCM2, HPSE2, MRPS18B, PSMB3, SIX4, TUFT1, PMAIP1, SRSF10, SETDB2, CAPN2, PHGDH, CBLB, TIMCC, NUPR1, MSN, HP1BP3, KLF9, REL, AHCYL2, SNRNP40, HNRNPD, NCALD, SLC7A2, CCDC25, TNFAIP3, KIAA1210, DUT, TBC1D9, GPX3, SIGMAR1, MRPL36, GPC6, PHF21B, CHMP6, TENM2, ZRANB2, HPGD, HTRA1, PRUNE2, KDM6A, SLC25A1, FJX1, GRPEL1, LINGO1, INPP5A, H2AC12, SRGN, ANK2, TNRC6B, REEP1, NALCN, PDZD2, ZNF428, GPR153, CCDC80, REPS2, BASP1, AKAP8L, APBB1IP, COX5A, ITGB8, LACTB, WNT4, POLE4, POP7, ITPR1, IRF1, AASDHPPT, TXNIP, TOM1L2, ANXA3, HGF, STARD4, TSSC4, CTNNBIP1, PSD, LTBP4, TRIB1, MTAP, PLPPR4, SLC6A2, HACD1, EID2B, AMIGO1, CDC6, MRPS7, MYO19, GABRB1, BTG2, ALOX5AP, RAB20, CA13, EXOSC1, HES6, SLC25A22, TIPIN, CYBRD1, CREB3L1, MRPL16, VIM, LOXL1, NCAM1, H3C8, SLF2, HMBS, PLCL1, GINS1, PGM2, GFRA2, INMT, P3H4, XKR4, RORA, LRRC59, ZNF780A, TMEM37, CCND1, HAND2, RFC2, CASP8AP2, GGT5, AVPR1A, TGFBI, JDP2, IGFBP6, ATP2B4, ARHGAP21, CHCHD10, MBOAT2, RPS19BP1, DTWD1, MSTO1, TSPAN13, CXCL9, SLC39A7, RASL11A, COL15A1, RPA1, TRMT2A, CD9, MPP1, IL13RA1, NUDT19, GADD45GIP1, EBF1, VGLL4, COL4A5, NOP9, SIVA1, CRABP1, DCK, FKBP11, TIMP3, RNASE4, ENTPD2, HK2, SVIL, GUK1, CLK4, GPR39, MTHFD1L, BCAR3, HIF3A, TMEM132B, BCAT1, TSC22D3, UST, CDK2, MYDGF, LPL, WNT5A, CDC45, RALY, EXO1, KDM4A, CERS6, LONRF2, PLCG2, DLL1, RGS16, HSPA1A, ERAP2, EBNA1BP2, SNRPA1, EGFL7, SH3D19, VEGFC, PAPSS2, H3C10, SOCS1, FASTKD3, H4C5, ABCC4, PIN4, CYTH3, PTPN13, A2M, FRZB, SHISA6, FADD, EXOSC4, ERCC6, ITPA, MT-ND4L, AIG1, CMTM4, LIN7A, ETFDH, PMEPA1, MCM4, TAGLN, BTBD8, NAV1, PIDD1, ZNHIT6, PPM1H, PPM1G, FAP, WRN, ENDOG, ARHGAP6, GCHFR, TMEM267, MFAP5, FGF10, TBC1D4
